Paper: PMC10845582
Source: Rummagene, which extracts columns of genes from supplementary tables. Genes are given as human symbols even where the study used another organism, and not in the table's order.

Column: 13148_2024_1634_MOESM1_ESM.docx-0-Gene_Symbol
Genes (7): TCF7, GAPDH, IL2, TOX, GZMB, IFNG, PRF1
